Paper: PMC13681748
Gene lists read by software from the paper's tables and supplementary files (Rummagene). Names were converted to human gene symbols, whatever the organism studied; row order is not kept.

Column: 12916_2026_5083_MOESM2_ESM.xlsx-S4-Unnamed_6
Genes (23): CDKAL1, CLIC5, GADL1, GIPR, GPIHBP1, IL17B, KCNQ1, LIPF, MACROD2, MT4, MTNR1B, MYO16, PAQR5, PIP4K2A, RGS18, RNF150, SLC39A11, SOX5, SULF2, SYNPR, TBC1D31, TTLL6, WDR72

Column: 12916_2026_5083_MOESM2_ESM.xlsx-S5-Table_S5_GDM_candidate_gene_set_mapped_using_three_methods_for_SNPs
Genes (72): ABLIM3, ACTA2, ADRB2, AFAP1L1, AGA, ANKRD22, ARHGEF37, ARRB1, ARSI, ATAD1, CAMK2A, CARMIL3, CDKAL1, CEP295, CH25H, CHORDC1, CSF1R, CSNK1A1, DCDC2, DEUP1, DGAT2, EMSY, FAT3, FBXO38, FLRT3, FXN, GDPD5, GLRX5, GPM6A, GRPEL2, GVQW3, HDGFL1, HMGXB3, IL17B, KLHL35, KLLN, LIPF, LIPJ, LIPK, LIPM, LIPN, LRRC32, MACROD2, MAP6, MOGAT2, MTNR1B, MYO16, NALF1, NRSN1, OTOR, PAPSS2, PCYOX1L, PDE6A, PPARGC1B, PRL, PTEN, RNLS, SERPINH1, SH3TC2, SLC26A2, SLC36A4, SLC6A7, SMCO4, SOX4, SPCS3, STAMBPL1, THAP12, TIGD6, UVRAG, VEGFC, WNT11, XRRA1

Column: 12916_2026_5083_MOESM2_ESM.xlsx-S5-Unnamed_1
Genes (71): ABLIM3, ACTA2, ADRB2, AFAP1L1, AGA, ANKRD22, ARHGEF37, ARRB1, ARSI, ATAD1, CAMK2A, CARMIL3, CDKAL1, CEP295, CH25H, CHORDC1, CSF1R, CSNK1A1, DCDC2, DEUP1, DGAT2, EMSY, FAT3, FBXO38, FLRT3, FXN, GDPD5, GLRX5, GPM6A, GRPEL2, HDGFL1, HMGXB3, IL17B, KLHL35, KLLN, LIPF, LIPJ, LIPK, LIPM, LIPN, LRRC32, MACROD2, MAP6, MOGAT2, MTNR1B, MYO16, NALF1, NRSN1, OTOR, PAPSS2, PCYOX1L, PDE6A, PPARGC1B, PRL, PTEN, RNLS, SERPINH1, SH3TC2, SLC26A2, SLC36A4, SLC6A7, SMCO4, SOX4, SPCS3, STAMBPL1, THAP12, TIGD6, UVRAG, VEGFC, WNT11, XRRA1

Column: 12916_2026_5083_MOESM2_ESM.xlsx-S22-Unnamed_8
Genes (6): CDKAL1, IL17B, LIPF, MACROD2, MTNR1B, MYO16
